Paper: PMC12747079
Source: Rummagene, which extracts columns of genes from supplementary tables. Genes are given as human symbols even where the study used another organism, and not in the table's order.

Column: supplementary_table_s8_cry1_genome_annotation_wraf271.xlsx-Supplementary_Table_S8_1-Unnamed_9
Genes (5): C2, C3, C4A, C5, C6
